Paper: PMC11967266
Gene lists read by software from the paper's tables and supplementary files (Rummagene). Names were converted to human gene symbols, whatever the organism studied; row order is not kept.

Column: CAS-116-1068-s006.xlsx-Supplemental_Table_S2-Table_S2_Detailed_information_of_identified_CRC_driver_genes
Genes (101): AKT1 AKT3 ALK AMER1 APC AR ARID1A ARID1B ARID2 ASXL1 ATM AXIN2 B2M BRAF CASP8 CDH1 CDK12 CDK8 CDKN1B CDKN2A CHD4 CHEK2 CTCF CTLA4 CTNNB1 CYP2A13 DDR2 DPYD EGFR EP300 EPHA3 ERBB2 ERBB3 ERBB4 ERCC3 ESR1 ETV1 ETV6 FBXW7 FGFR1 FGFR2 FLCN FLT3 FLT4 GNAS HGF HRAS IRF2 JUN KDR KEAP1 KIT KMT2A KMT2B KRAS MAP2K1 MAP2K4 MAP3K1 MAX MED12 MET MLH1 MSH2 MTOR NCOR1 NF1 NRAS NRG1 NTRK1 NTRK3 PAK3 PAX5 PBRM1 PIK3CA PIK3R1 PKHD1 PPP2R1A PTEN PTPN11 QKI RAF1 RB1 RET RHOA RNF43 RUNX1T1 SETD2 SMAD2 SMAD3 SMAD4 SMARCA4 SMARCB1 TAP2 TERT TET2 TGFBR2 TP53 TP63 TSC2 U2AF1 WAS

Column: CAS-116-1068-s008.xlsx-Supplemental_Table4-Table_S5_Enrichment_of_gene_mutations_in_MSS_and_MSI_samples
Genes (33): AKT3 AMER1 APC ASCL4 BRAF CDK8 CYP2A13 CYSLTR2 EPHA3 ERBB4 ESR1 FBXW7 HDAC9 HGF IFNG JUN KIT KMT2C KRAS MAP2K1 MAP2K4 MITF MYC NRAS NTRK3 PAK3 PDCD1LG2 PIK3CA PRSS1 SMAD2 SMAD3 SMAD4 TP53

Column: CAS-116-1068-s008.xlsx-Supplemental_Table4-Unnamed_5
Genes (57): ARID1A ASXL1 AURKB B2M BAK1 BAP1 BAX BCL2 BLM BRD4 CHD8 CREBBP CRKL CTCF EP300 EPAS1 EPHA2 FANCE FAT1 FGF19 FGFR3 FLCN HNF1A JARID2 KDM5A KMT2A KMT2B MAP3K1 MECOM MEF2B MEN1 MLH1 MLH3 MLLT3 MSH2 MSH6 MTOR MYCN MYH9 NBN NOTCH1 PMS2 POLD1 POLE PRKCI PTCH1 RAD50 RARA RPTOR SDHA SLC3A2 SUFU TAP2 TGFBR2 TNFAIP3 TOP2A TTF1

Column: CAS-116-1068-s001.xlsx-Supplemental_Table_S1-Table_S6_List_of_425_cancer-related_genes
Genes (360): ABCB4 ADGRB3 ADH1A ADH1B ADH1C AFDN AIP AKT1 AKT2 AKT3 ALDH2 ALK AMER1 APC AR ARID1A ARID1B ARID5B ASCL4 ASXL1 ATF1 ATIC ATM ATRX AURKA AURKB AXIN2 AXL B2M BAD BAK1 BAP1 BAX BCL2 BCR BIRC3 BLM BMPR1A BRAF BRCA1 BRCA2 BRIP1 BTG2 BTK BUB1B CASP8 CBL CBLB CCND1 CCNE1 CD74 CDA CDC73 CDH1 CDK10 CDK12 CDK4 CDK6 CDK8 CDKN1A CDKN1B CDKN1C CDKN2A CDKN2B CDKN2C CEBPA CEP57 CHEK1 CHEK2 CREBBP CSF1R CTLA4 CTNNB1 CUL3 CUX1 CXCR4 CYLD CYP19A1 CYP2A13 CYP2A6 CYP2A7 CYP2D6 CYP3A5 DAXX DDR2 DENND1A DHFR DICER1 DLL3 DNMT3A DPYD DUSP2 EGFR EML4 EP300 EPAS1 EPCAM EPHA2 EPHA5 EPHB2 ERBB3 ERBB4 ERBIN ERCC1 ERCC2 ERCC3 ERCC4 ERCC5 ETV1 ETV4 ETV6 EWSR1 EXT1 EXT2 EZH2 FANCA FANCC FANCD2 FANCE FANCF FANCG FANCI FANCL FANCM FAT1 FBXW7 FGFR1 FGFR2 FGFR3 FGFR4 FH FLCN FLT3 FLT4 FOXA1 FOXP1 FRG1 GATA1 GATA2 GATA3 GRIN2A GRM8 GSTM1 GSTM4 GSTM5 GSTP1 GSTT1 HDAC2 HDAC9 HGF HLA-A HNF1A HRAS HSD3B1 IDH1 IDH2 IFNG IFNGR1 IGF1R IKBKE IKZF1 IL7R INPP4B JAK1 JAK2 JAK3 JARID2 JUN KDM5A KDM6A KEAP1 KIF1B KIT KITLG KLLN KMT2B KMT2C KRAS LHCGR LMO1 LRP1B LYN MAP2K4 MAP3K1 MAP3K4 MAP4K3 MAX MCL1 MDM2 MDM4 MECOM MED12 MEF2B MEN1 MET MGMT MITF MLH1 MLH3 MLLT1 MLLT3 MPL MSH2 MSH6 MTHFR MTOR MUTYH MYCL MYCN MYD88 MYH9 NAT1 NBN NCOR1 NF1 NF2 NFE2L2 NKX2-1 NKX2-4 NOTCH1 NOTCH2 NOTCH3 NPM1 NQO1 NRAS NRG1 NSD1 NTRK2 NTRK3 PAK3 PALB2 PALLD PARP1 PARP2 PAX5 PBRM1 PDE11A PDGFRA PDGFRB PGR PHOX2B PIK3C3 PIK3CA PIK3R1 PIK3R2 PKHD1 PLAG1 PLK1 PMS1 PMS2 POLE POLH POT1 PPARD PPP2R1A PRDM1 PRF1 PRKACA PRKACG PRKAR1A PRKDC PRSS1 PRSS3 PTCH1 PTEN PTK2 PTPN11 PTPN13 PTPRD RAC3 RAD50 RAD51 RAD51B RAD51C RAD51D RAD54L RAF1 RARA RARG RASGEF1A RB1 RECQL4 RELN RET RHOA RICTOR ROS1 RPTOR RRM1 RUNX1 RUNX1T1 SBDS SDC4 SDHB SDHC SDHD SETBP1 SGK1 SLC34A2 SLC3A2 SLC7A8 SMAD2 SMAD4 SMARCA4 SMARCB1 SMO SOS1 SOX1 SOX14 SOX2 SOX21 SPRY4 SRC SRY STAG2 STK11 STMN1 STT3A SUFU TAP1 TAP2 TEK TEKT4 TET2 TGFBR2 THADA TMEM127 TNFAIP3 TNFRSF11A TNFRSF14 TNFRSF19 TNFSF11 TOP1 TOP2A TP53 TP63 TPMT TSC1 TSC2 TSHR TTF1 TUBB3 TUBB4A TUBB4B TUBB6 TYMS U2AF1 UGT1A1 VAMP2 VEGFA VHL WAS WRN WT1 XPA XPC XRCC1 YAP1 ZNF2 ZNF703

Column: CAS-116-1068-s005.xlsx-Table_S7-Table_S7_Detailed_information_of_CRC_driver_genes_identified_by_maftool_and_MutSigCV2
Genes (35): ALDH2 APC ARID1A ATF1 ATIC ATM B2M BMPR1A BRAF CASP8 CTNNB1 CYP2C9 CYP3A4 ERCC5 FBXW7 FOXP1 KRAS MAP2K4 NOTCH3 NRAS PIK3CA PIK3R1 PLAG1 PTEN PTPRD RASGEF1A RB1 RNF43 SMAD2 SMAD3 SMAD4 SOX21 TP53 TP63 U2AF1
